Paper: PMC8545927
Source: Rummagene, which extracts columns of genes from supplementary tables. Genes are given as human symbols even where the study used another organism, and not in the table's order.

Column: 41598_2021_Article_388.nxml--Protein; 41598_2021_Article_388.nxml--Proteins
Caption: HMDD-T1D-miRNA set to form a list of the T1D-related miRNAs targeting backbone proteins (Table **4**)  The T1D-related miRNAs targeting backbone proteinsAGTAGTR1APPARRB1BIRC2CASP1CASP3CASP8CAV1CBLCBLBCCR5CD4CDC5LCREBBPCTLA4CTNNB1EGFRESR1FYNIGF1RIL16IL18LCKMAPK14NFKBIANOS2PIK3R1PRKCDPTPN11RELASHC1SNCASRCSTAT3SYKTGFB1TGFBR1TGFBR2TNFTOR1ATRAF2UBBUBCUBE2IZAP70
Genes (46): IL18, AGTR1, CBLB, STAT3, AGT, CBL, BIRC2, CASP1, PTPN11, UBB, FYN, CD4, CCR5, IGF1R, ESR1, NOS2, TNF, CASP3, ZAP70, PRKCD, EGFR, ARRB1, IL16, CREBBP, CASP8, APP, UBE2I, MAPK14, SHC1, PIK3R1, TOR1A, NFKBIA, CAV1, UBC, LCK, CTLA4, SRC, RELA, CDC5L, TGFBR2, CTNNB1, TGFB1, TGFBR1, SNCA, TRAF2, SYK
